Paper: PMC13658807
Gene lists read by software from the paper's tables and supplementary files (Rummagene). Names were converted to human gene symbols, whatever the organism studied; row order is not kept.

Column: v1.xml-Table_2-Genes
Genes (10): ETS1, TGM2, COMMD9, IRF7, TFIP11, OPRL1, LY6E, HSPA2, UNG, CXCR4
